Source: Rummagene, which extracts columns of genes from supplementary tables. Genes are given as human symbols even where the study used another organism, and not in the table's order.

Genes (9): ATM, BRCA1, BRCA2, BRIP1, CHEK2, FLT3, PALB2, PCSK7, USP6
Column: 12864_2017_Article_4133.nxml--Gene_name
Caption: with significant p-values, which are BRCA1, BRCA2, CHEK2, BRIP1, USP6, PALB2, ATM, PCSK7 and FLT**3**  Significant associated genes identified by RareProb-C comparing to the ones highlighted in the integrated germline-somatic research on the same datasetBRCA1BRCA2CHEK2BRIP1USP6PALB2ATMPCSK7FLT3

Paper: PMC5657102
